Paper: PMC11411246
Gene lists read by software from the paper's tables and supplementary files (Rummagene). Names were converted to human gene symbols, whatever the organism studied; row order is not kept.

Column: wellcomeopenres-6-21307.nxml-Table_1-Gene
Genes (15): LIPC MC4R APOC3 APOE APOA1 SORT1 TM6SF2 APOC1 LPL OLFM4 LIPG APOB FADS1 FTO CETP
